Paper: PMC11908169 (part 5 of 11)
Source: Rummagene, which extracts columns of genes from supplementary tables. Genes are given as human symbols even where the study used another organism, and not in the table's order.

Column: media-5.xlsx-Vermis-HvR_HumanUP
Genes (239): CACNG8, ZNF382, ACVR2B, ZNF483, LSAMP, RASGEF1B, CENPT, IL17RD, CTSH, RAB3B, RIT2, ZDHHC21, RAB3C, THSD4, CDYL2, EZR, RFX3, EFHC1, SOX13, CLYBL, NUDT16, ABLIM1, NMNAT3, ATP7B, HS6ST3, RGS17, PRLR, ZNF124, LONRF2, RPP25L, CENPP, TMED8, PCNX4, DNALI1, RIOX2, ZDHHC13, MGAT4A, CADM2, COL6A6, ALDH1A1, FANCI, RTL5, SHISAL1, FHIP1A, BCAS4, GLRX, ATP5MC3, ZBTB5, PPM1A, RAB11FIP4, HIF1AN, PTAR1, GJC1, DSP, UNC5A, KREMEN1, TEAD3, PITPNA, LHX4, HSD17B11, TRABD2B, NSUN3, GRAMD1B, PTPN14, CBFB, RAB9A, CMSS1, NME9, TMEM120B, SH3PXD2A, COQ7, ZNF71, OST4, IZUMO4, PALMD, PRRX1, GUCY1A2, MACROD2, SFMBT2, WIPF3, MAP3K2, ARL15, CAMK1D, NFIA, SRGAP1, HEMK2, MDM4, MTMR1, ZBTB37, DUS1L, AGPAT4, PARD6G, AMZ1, ZNF266, WDR27, MTHFD2L, POU2F2, FRA10AC1, CNEP1R1, FGF2, ADAMTS1, KCNH7, KCNG1, RNF169, RORA, KLF12, SLC35F5, RNF24, ARPC2, CAMK4, FOS, ACER3, SLC35E3, MRFAP1L2, INO80E, TEX9, ILDR2, PELI2, FSD1L, ACOT11, KSR2, SERPING1, WDR55, NTN1, WDR83, NARF, PAG1, POU2F1, ZBTB25, ZNF558, LDLR, SREK1IP1, TVP23A, COBL, MTX3, IMMP2L, CCDC57, GPR12, OTUD3, TM2D3, GCFC2, GAN, ECHDC2, COL8A1, NEBL, MSI2, CHDH, CDH10, GCKR, SHOC1, CEP78, RNF150, RAB9B, ME2, COL20A1, FOXK1, OPCML, ST8SIA3, NTRK3, WDR33, PACS2, LSM11, PDK3, CRTAM, PDE10A, AHI1, VSTM4, FUT9, CYB5R2, RPAIN, PRKCA, NSL1, SMAD6, RPS11, DGKI, IRGQ, CNOT7, ZNF385D, SDC1, STUM, CDS2, TUBE1, PSD3, PPP2R5C, SCAI, RNF115, FOXP2, ZC3H8, PAWR, EXOSC1, PDE1C, NIT2, VWC2, CREB5, GK5, MAPKAPK5, SLITRK5, IRF6, CCDC127, CYP20A1, PPP1R12C, NR2C2, METTL24, RBM28, C9orf85, LUZP2, KCNA1, MAP2K6, PGPEP1, TPRG1L, SGCD, METTL8, TMEM163, ZBTB41, NFIB, ANGPT2, SLC25A39, CDKL5, MAPK8, UBE2Q2, ZNF283, PRKAA2, KCNJ6, PLPP4, FRRS1L, COX11, PPARA, SYNPO2, AGO2, HEBP2, ZNF704, SYN3, HS3ST4, ZNF793, CHRM5, TENT5A, KPNA4, TTC7A, SLC22A15

Column: media-5.xlsx-Vermis-HvM_MarmUP
Genes (190): LRRK1, FBXO10, C16orf46, RB1, B2M, TMEM229A, IGSF1, VXN, MATK, CPT1B, PCDH7, KIAA0408, GCLC, RAB24, CTNND1, CTDP1, LRIG1, TOP3B, ACAD11, SRXN1, SLC39A1, ZNF410, AK1, RANGRF, METTL6, EYS, FASTKD3, ITGB7, RASSF7, HINT2, TRIP10, NCAPG, SVIL, TXNDC5, ATP11A, RAD54B, CCDC125, NUP160, KCNQ1, DNAH5, ZNF23, USH1C, MRPL38, TAX1BP3, TENM3, ARSA, SPNS1, TREM2, CHKB, SLC4A5, PPIB, CD68, APBA2, DISC1, ENOX2, LRP11, IGFBP6, HPS3, NTNG2, MAD1L1, DDX47, PHLDB3, HIRA, EPHB6, ADAMTS17, HSPA14, CYB5D1, CFAP157, PRG4, ANXA3, ZC3H3, RTN4IP1, CHD1L, GLS2, GPR87, FBXW9, LIPT2, CA14, DOC2A, MAMDC2, ITGAX, JPH1, CDH4, SDSL, TM6SF1, SLIT2, EMC6, SLC37A2, TMEM196, CEP20, LOXHD1, TTC4, MKX, SIX5, LAMB3, ABCC3, IMPA2, LSM12, CFAP119, PRAG1, NTSR2, MTRF1L, CHRNG, OTUD7A, ALPL, UTP4, CDC6, RCBTB2, CA2, CD80, SLFN5, SLC43A2, IL10RA, FAM167A, ASH2L, SNX15, HSD3B7, LRRC53, LPCAT1, C7orf25, SLC45A3, AHRR, MTMR10, SYNC, CACNA1I, ARMC10, PLCD4, PRC1, NOB1, GABARAP, NEXN, SNAI2, MTMR3, CNTN5, OGFOD2, OPRL1, SIMC1, RDH12, ZFPL1, HEATR5A, ADI1, RDH5, MET, SLCO4A1, GAPDHS, KANK3, TNRC6A, LRRC9, CEP131, PTP4A1, CHST9, ELL3, BSCL2, PTPRO, SOCS7, PTRH1, NME7, CD109, FMN1, PLK4, BCAR1, ZNF214, C22orf23, PDIA6, ABCC9, SGSM3, TFIP11, ASIC4, GREB1L, GATAD2B, PSMB10, PRMT2IP, PLCE1, CTSB, IRF3, THTPA, ABR, DHDH, DLC1, OSBPL11, NEIL2, RBBP8, MINDY4, ZACN, ATP6V1B1, ATP1A1, HCLS1, SOWAHB, MCTS1, TMIGD3

Column: media-5.xlsx-Vermis-HvM_HumanUP
Genes (543): INO80E, S100A6, LHFPL4, MMGT1, RAD52, ZNF385D, VWC2, CYP2R1, SYT1, GVQW3, RAB3IP, ARHGAP22, RORA, STX7, GNL3, RASGRP2, SRRM4, CYP17A1, GPRIN3, CREB5, COL8A1, CALM1, NFIA, FHL5, COL4A2, PSD3, RGCC, KSR2, NKD1, P2RX4, TMEM163, MNMIP1, TMEM138, SHOC1, ACVR2B, IRAG1, CBX5, PYGO1, MORN1, ZDHHC21, FBXL12, FKBP1A, PLPP4, PPM1L, ZFP36, GLRA2, ENTPD7, ITGAV, RAB3C, LNP1, CHDH, PLP2, SLC35F5, CD164, RALB, HEYL, CDC42SE1, ZBTB37, RGS11, OAF, IFT20, NEK7, IP6K3, CENPT, C2orf68, ATXN1, SLC39A14, CLSTN2, ESR2, ALS2CL, UBE2K, MGMT, CLVS2, YIPF4, FAM107B, LSM11, ZNF394, TNR, POU2F2, IFT27, ZNF124, LSAMP, CA12, EIF4A2, UBTD2, SLC49A3, SYNPO2, RAB30, TSPAN9, ME2, SEMA4C, ACER3, NME5, ANXA11, GCA, MTMR11, GID8, ROBO3, PTAR1, PAG1, C1QB, UBXN7, CD47, ERGIC1, DNMT3B, N4BP2L2, NRSN2, ZFAND1, FAXC, AP5M1, ZNF397, UNC13A, LRP2BP, NME9, SCRG1, TAF9B, PLA2G15, TCF7, CHST7, AGPAT4, SLC41A3, S100PBP, TRIM9, NSL1, WWTR1, AGT, MGAT4A, RIMKLA, TMEM106B, PGGHG, TCEANC2, ANKS3, GEMIN6, REEP5, SIAH3, CAVIN2, STK4, CALCRL, SLC22A13, F2, PRRX1, C1orf21, CRTAP, RAB15, DMTN, RASSF4, TRDMT1, DDR2, FAM53B, RIMS3, PIGL, MAPK13, RAP1GAP2, PTBP3, DGKG, KRABD2, SFR1, CIITA, CCDC57, MXD1, AK9, CDC42BPG, TMEM229B, MRPL46, MAX, MOK, TCF7L1, LSM6, PRKAG2, GSTZ1, MR1, SEMA3C, METTL14, SUPT3H, RAD1, JAM2, COL1A1, C1QBP, GJC1, CREBL2, CDYL2, BSPRY, CARD19, PFKL, SRPX, CEP57L1, SLC35B4, BTD, FAM131A, DNAL1, TXNDC17, PACRGL, CCDC89, MAP2K6, CHRNA10, ACOT8, RASSF3, MED29, INTS6L, PCGF5, UPF3A, LARP6, STUM, NUDT16, SLX4IP, CDH10, OGFRL1, HEBP2, CAPZB, CDC42SE2, TUBGCP2, RFX3, LUZP2, GLRX, TMED8, GRB10, ARL5B, RAB3B, KIAA1755, CMYA5, OTX2, CAND2, DPYSL2, MCFD2, CACNG8, PRKN, TAGLN, FAM114A1, GATM, LRRC75A, TENT5A, PSMG3, DOCK2, LRATD2, PRR5, MBOAT2, MAGIX, GDPD5, HS6ST3, UBXN6, GRB2, SLC9B2, CLDN20, UBTD1, YWHAB, PTPN18, MVD, DNAL4, FAM3A, CTSH, CIMAP1B, ZDHHC22, FGFRL1, HMGCLL1, PRLR, TBX18, SLC30A4, GPX7, GOLT1B, ATP8B4, SMAD4, DUSP22, COL4A1, CBX1, TMEM33, FHIP1A, POU2F1, ELMOD2, PODXL, TRIM13, COLEC12, MID1, TGFB1I1, KLF8, LDLR, LMO4, ESR1, EIF3H, SAMD12, ITGA2B, DAZAP2, FBLN1, UBE2A, SPG7, THSD4, NR2C2, GPR12, MSI2, MSANTD1, SH3PXD2A, COX11, RPS11, A1BG, ZNF573, TAF11, F13A1, MRPS30, SLC7A11, GNG4, CSRNP3, ITGB3BP, PDE10A, MALT1, HRH3, ICA1L, COA1, IMMT, LRRFIP2, GDF10, ZFAND5, SMAD2, NEBL, PIGQ, TMEM65, C11orf96, MEGF8, CEP78, FUT9, NDUFA10, RALYL, C15orf61, GFOD1, AQP4, XKR8, UVSSA, KCND3, NME6, RAB31, MTHFD2L, PRKAA2, OGFOD3, SYN3, USP44, BCAS4, TCEANC, TGFBR1, METTL8, NTF3, SOX4, ALDH1A2, TUBE1, CDC42, DPH6, SLC2A13, ANKDD1A, LONRF2, GLCE, CBFA2T3, CENPP, RNF24, DIPK2B, PGLYRP1, RNF150, CRELD2, CNOT7, TMEM18, CRIPT, ZNF559, DGKH, TMEM127, UQCC1, NMT2, RCAN3, DEGS2, SLC39A9, CADM2, PRELP, RAB33B, PUS7L, VSTM4, KCNN3, PERP, CRB1, PROSER3, FH, SLC35G1, OPA3, PPP1R3G, ZNF433, ILDR2, PARVB, ABLIM1, PLXDC2, PLPP5, CRACR2B, PGRMC2, SNN, EPDR1, SMARCD2, LIN7A, STXBP6, ISOC2, GAK, CACUL1, RACK1, ACKR5, RGS17, TP53INP2, DSN1, ZCCHC24, CNIH4, MICALL2, DTWD1, LDLRAD3, GABRA2, IMMP2L, WNT2B, WIPF3, PDXK, COL6A2, PGPEP1, LAMTOR3, TMEM120B, RAB27A, CDK6, HSBP1, PANK3, WDR49, FOXK1, PTPN14, PCMT1, ATG12, SHISA6, ACOT11, CMSS1, DCUN1D5, CCDC134, SYNPR, PAWR, NDUFB10, COTL1, EXD3, SLC35E3, CLDND1, GAS7, IL17RD, MANBA, MTX3, FBLN5, C15orf62, SRSF4, RNF180, COPS7B, SHISAL1, MAP3K20, FGF14, PDZD2, AAK1, TUBB6, EWSR1, ADAM33, HPS4, ROBO1, CFAP263, ECHDC2, RNF114, ZFAND4, GABRG3, UBL3, TBC1D16, NTRK3, RLIG1, KCNH7, KCMF1, ENDOD1, C1S, COBL, REEP2, LAMB1, HADH, PDLIM7, DDAH1, EIF3F, SNTB1, TMEM232, PLEKHB2, RNF144B, GK5, AP4S1, TTC12, HDGF, ST8SIA3, C9orf72, SREK1IP1, SAMD10, SLC4A9, GNAS, UQCC2, CCDC159, HCK, PELI2, KAZN, MED6, PCBD1, DNAJA4, LDLRAD4, BEGAIN, THBS1, INSM2, STN1, DIRAS2, TRAF3IP2, CAMK1D, RBM22, A2ML1, GPATCH2L, CFAP221, LRFN2, DAB1, SUSD6, BTG2, OPCML, MRPS25, CDS2, BNC2, IGFBP4, CSTPP1, PLXNC1, VSNL1, SEC22C, METTL25, EFHC1, METTL5, RNF115, RAB11FIP4, VAMP3, HNRNPA2B1, NHSL2, MCM4, KY, NTPCR, LRRC57, MAPK1, PRKCA, LPP, SGCZ, BASP1, DAO, HIC1, MACROH2A2, AKAP19, RNF144A, SGCE

Column: media-5.xlsx-Vermis-CvS_SiamangUP
Genes (17): FBXL13, FUBP3, DENND10, HCN2, RTN3, MCF2L, ACBD4, EFEMP1, ANO7, NAPSA, RBM38, COL17A1, GLI1, NT5DC2, USP8, R3HDM4, SNRPD1

Column: media-5.xlsx-Vermis-CvS_ChimpUP
Genes (26): SPAG7, BIN2, AKAP17A, NDUFB9, NPAS3, OAZ3, SYK, HNRNPM, GTF2F2, ZNF165, SLC2A5, PATZ1, KCNJ14, GEMIN8, TOMM34, RPRD2, FAM78A, YTHDF1, DNAAF10, EEIG1, TM4SF18, CCDC110, CAPG, MAMSTR, TTLL11, SLC5A6

Column: media-5.xlsx-Vermis-CvR_RhesusUP
Genes (8): PLA2G6, MRPL39, NAPSA, RTN3, DENND10, DRC1, LRIF1, CCNK

Column: media-5.xlsx-Vermis-CvR_ChimpUP
Genes (5): ZNF165, PARD6G, PPP1R12C, NFKB2, ZWINT

Column: media-5.xlsx-Vermis-CvM_MarmUP
Genes (42): DCP2, ANO7, RTN3, FBXL13, CASC3, KCTD10, SERBP1, NT5DC2, RSKR, LRRC9, RBM38, ATP11C, SPON1, GLI1, ARL3, GPATCH1, FUBP3, BLOC1S6, ACACB, PHF20, SLC7A6OS, DENND10, SDK2, ACBD4, USP8, COL17A1, LRRC53, IGSF1, MATK, C3, R3HDM4, NAPSA, RND1, HERC6, HCN2, EFEMP1, ULK4, RRH, PRMT9, MCF2L, TCTN1, ATP11A

Column: media-5.xlsx-Vermis-CvM_ChimpUP
Genes (46): RPL8, DNAAF10, DGKG, MSS51, KCNJ14, INSM2, PSMG3, ARRDC2, TP53INP2, DAZAP2, HEYL, TEF, YWHAB, GID8, VAMP3, EXOG, SUN2, WHRN, PER3, LNP1, SLC22A13, PODXL, TIRAP, FAM53B, CABLES1, KY, ZWINT, CD160, ZNF337, ANKDD1A, PLP2, SRP9, SRPK3, SMC1B, MCM4, TTC12, TUBGCP2, SYTL3, COPS7B, GEMIN8, REEP2, RNF144B, ZNF165, GFER, CHST7, GNPNAT1

Column: media-5.xlsx-Vermis-HomininivSia_HomininiUP
Genes (177): CBLL1, SLC2A5, NIBAN1, FANCB, TBKBP1, LAMB1, HERC5, MAMSTR, SUCLG1, LPGAT1, COMT, DUSP1, RNF166, NDUFB9, TXNDC16, WDR41, SLIRP, HSDL2, RTL9, STARD4, GIPC1, EEIG1, PPP1R12B, AXIN2, BRWD3, FHL2, PPME1, PHB2, USP45, ZNF235, RMP64, MFSD2B, CCNB1IP1, RPS28, TNFAIP2, AUNIP, TNFRSF10B, DNAJC17, NABP2, GIN1, KCNJ16, PCSK9, KCNJ9, TMEM123, BST2, GDF11, GNB5, AHCY, DRC3, BCHE, ECT2, NAPG, PEX12, CD300LF, SYK, MPP7, NCAM2, CNIH3, IRAK1BP1, GLIS3, CAPZA2, CMKLR1, RCSD1, SUSD2, ZC2HC1A, ABCA5, TFAM, FAHD1, PAPOLG, ANKRD13C, NPNT, KIF6, ZSCAN31, TTLL11, ARRDC3, WNT4, RBPJ, CDHR2, PATZ1, AKAP17A, SLC35F4, PRXL2A, TP53I11, SPAG7, CTDSPL, PCDHB5, MDH1B, CEP68, ACAD10, UNC13C, KANSL1L, HNRNPM, FAM78A, DUSP19, PDGFB, CREBRF, PRCD, RCOR1, GTF2F2, PSMA4, STAT5A, DIXDC1, OAZ3, S100A6, LAMC2, IRF2BP2, PPAT, ICA1L, BIN2, MAOB, NEMP2, MTBP, RPS5, C5orf34, AP5B1, CASQ2, TM4SF18, CADM1, CEP85L, MTMR12, YTHDF1, SEPTIN7, LPL, MAN1A2, PBX1, SPRY4, METTL5, MRPS27, GRIN3A, FBXO32, PARP3, KLHL28, RRP8, RETREG1, SPATA7, FAM216A, CLK4, TBX6, KIF2C, PDE7B, CIAO1, EMC1, MRO, WSCD2, RPRD2, KCNAB1, ST14, ABTB3, LYRM7, HSDL1, AURKAIP1, SEMA5B, CARS1, TRABD, POLB, SAMD4A, TSR3, VPS37B, THRA, TOMM40, REPS2, KLHL26, SLC18B1, VAV3, MECOM, NPAS3, LUC7L, PUS7L, WDR62, AASS, AP1AR, DYM, CD276, SRRM3, TOMM34, GRB7, RAPGEFL1

Column: media-5.xlsx-Vermis-HomininivSia_SiaUP
Genes (15): TICRR, FLACC1, APLF, KLKB1, SYTL2, NEK10, SHANK3, GGACT, DDO, KIF26B, NHS, WFS1, NCAPG, FILIP1, VXN

Column: media-5.xlsx-Vermis-HomininivRhe_HomininiUP
Genes (264): UNC13D, ZNF133, SMAD6, TMEM63A, GPR137C, VAMP1, TMED8, TMEM163, COQ7, RHOBTB2, REPS2, PHACTR1, IRF6, COBL, FRMPD1, COL8A1, ROR1, RASGRF2, CNTLN, ELOF1, TXNDC16, COL19A1, SNRPC, CTSZ, ICA1L, PUS7L, ARHGAP10, BCO2, NUP42, IZUMO4, ANKLE1, UBE2L6, KCTD20, CNEP1R1, ASB13, SEC24D, POLG2, TMEM240, MFSD2B, RSPH3, TNFAIP2, ADA2, FEN1, COL20A1, OST4, GAREM1, ADCYAP1, UNC5A, TYW3, JMJD8, LSM11, PRCD, MORN1, BTBD3, PAG1, ZBTB16, PPP6C, EAF2, MXD3, CERK, EVPL, COL6A6, ZBTB37, SOX13, ACOT11, LOX, SPEF2, DNALI1, IMMP2L, TOR1AIP2, CEP78, ZNF266, ADAM23, ZNF444, ZNF34, ZNF132, NSUN3, SFRP1, DEK, PGM3, UBXN11, SLC66A1, LPGAT1, IL1R1, BCAS4, CRTAM, MGAT4C, TMEM132E, MYT1L, SLC35E3, CTDSPL, ZBTB44, PYGL, NES, MAN1B1, RCOR1, LAMB1, SARDH, AUP1, PLSCR4, ERAP1, SMPD3, FBLN2, GEMIN6, ABLIM1, ARPC2, RPP25L, RAB26, CARF, MPZL1, KCNQ4, RRAD, SCN3A, NT5C, GLIPR2, SYNPO2, MATCAP1, ATP5MC3, RCAN2, PDLIM7, ZCRB1, RASGEF1B, RAI14, CHCHD7, COX11, ALDH1L1, NRIP3, AP3M1, SHE, WDR27, PKN3, SLITRK5, RIOX2, POLB, ALDH1A1, NUDT2, THAP2, UBE2E1, SFMBT2, WDR55, EXOSC3, PDE4D, ODF2, RAB35, PACS2, GPAT3, CHRNA2, ZNF513, SH3TC1, ADAMTS9, RMND5A, NEMP2, REM2, NAB2, EXOSC1, TEX9, TDRD6, LONRF2, MATCAP2, SLC7A5, NELL1, NUP210L, DNPH1, PPP1R12C, FBXO32, TRIM68, ANKRD23, CNKSR2, ZC3H8, SDC1, DDR2, RNF150, BCHE, STK32A, TRPV2, NRSN2, NIBAN1, IGFBP7, GDPD3, USH2A, ARRDC4, PIWIL4, S100A6, ZDHHC21, ITGA8, BMAL2, RCCD1, RASSF4, TIAM2, AMZ1, FAM186B, CTSH, OPCML, SECISBP2, MMP2, ZNF326, CMSS1, PHLDB2, ZDHHC2, DEGS2, NDFIP2, MAL2, IMPG2, TEAD3, CPNE8, RBM11, RAPGEF5, MRO, TRAPPC2L, ZBTB5, TPRG1L, SNAPC3, FMO5, LRATD2, PRNP, IRAK1BP1, FBXO45, PCSK9, ZDHHC12, BAZ2B, PBX1, FAM181B, ZNF470, SLC16A9, CAMK1, PRRX1, QTRT1, TUBE1, TIMP2, KCNH7, UBE2Q2, TOR1B, TCF7, KLB, ZFP92, MKRN2OS, SEC14L5, KIF2C, WIPF3, FUT9, CCDC148, MGAT4A, PARD6G, SPOCK1, NFKB2, KIAA1191, HS6ST3, SLX4IP, CADM1, SLC25A39, CCDC110, DGKA, GCKR, NKAIN1, CALD1, GLS, LHX4, KLHL20, IL17RD, ADAM28, ING5, CXCL12, C16orf95, TTC7A

Column: media-5.xlsx-Vermis-HomininivRhe_RheUP
Genes (109): CERS6, CD22, MST1R, ARFGAP3, TNFAIP3, SLC11A1, SEMA3E, P3H2, ZNF22, DNAJB7, B3GNT5, DENND10, SERTAD2, GMPR, SLC39A3, PDGFRA, SPOCK3, MAN2B1, FOXO3, ABCB6, RSPH9, UBE2D1, RNF26, ACOT6, MRGBP, SLC19A3, TIGAR, PGM2, RACGAP1, TMEM186, POFUT1, SHANK3, VXN, KIF26B, NTNG1, HAPLN3, GTPBP8, GRHL1, FBXO4, C10orf143, SSTR3, TUBGCP4, ZNF575, LRIF1, PLA2G6, DOK6, TCIRG1, ATP2A1, MRPL39, DPP7, PDSS1, PHKA1, C1QTNF2, RGS9, SHC3, NCAPG, DPH2, RBFOX2, MMD, FAM162A, RNASEH2A, SORCS1, PPP1R8, FOLH1, PER1, SLC25A18, PECR, DOK5, ATP4A, C1orf50, GXYLT1, JAG2, SLX9, STARD3, TBC1D13, MED8, HSPA12B, HDAC10, TMEM143, TNFRSF19, MAP3K6, EEF1AKMT1, FGFR4, SLC2A10, RWDD3, SCARF2, ANKRD29, CCNK, M6PR, PACSIN3, UROS, DRC1, PNPLA4, SLC46A1, ANKZF1, B3GNT2, SLC25A43, ABR, SPDL1, GTF2B, ADGRF3, ARHGAP6, SLC66A3, CEP20, PPP1R11, CCNH, SCNN1B, SYT5, HMCN2

Column: media-5.xlsx-Vermis-HomininivMarm_HomininiUP; media-5.xlsx-Vermis-HomininivMarm_MarmUP
Genes (699): ERAP2, CDC42BPG, ESR2, RNF144A, DGKH, COL4A2, CELF1, KCMF1, COLGALT2, SEC22C, KCND3, SNTB1, EIF3F, DRC11, RAB15, SLC6A20, ITGB3BP, FUT9, UBL3, ALAD, TRIM44, RAB26, SMAD2, NES, CD4, ZFAND1, CD44, IZUMO1, GRB2, ZNF185, DCBLD2, SFR1, ZBTB8A, DPYSL2, MAPK13, PLP2, DNAJA4, RAB4A, CFAP263, ZIK1, DCTD, RAB37, A1BG, EWSR1, SDHAF1, TUBE1, PPM1K, SMAD3, CCDC110, ARHGEF28, NEK7, GALK2, RGCC, SLC4A9, FASTKD1, RAB31, CMTM3, GPD1L, PGGHG, CCDC28B, ADAM28, CAVIN2, DUSP22, GLIPR2, ICMT, SLC5A5, ZNF875, WHRN, TIRAP, GEMIN8, RPA2, SEMA3C, GRAMD1C, RAD1, SFRP1, MRPL54, EPB41L5, DNMT3B, MGMT, TMEM232, TNFAIP1, CABP7, GOLT1B, PANK3, RBM20, ELOVL7, PALLD, CIITA, PAPPA2, TOR1A, SEMA4C, SLA2, EPS8L2, JAZF1, RELL1, PTER, COA1, F13A1, REEP5, CYBRD1, SPATA20, INSM2, SLC9A8, UBE2A, SYT1, RPL23, KCNB1, OTX2, POU6F1, ZMYND12, B4GALT5, RNF114, PROSER3, SLC39A14, C2orf68, KCNJ9, CDC42SE1, STK38, POLR3H, CIMAP1B, SERINC5, EIF3E, SCAMP2, LOXL4, TRIM11, ZNF839, IFT20, TSPAN9, NAALADL1, METTL14, ITGA2B, LIMD1, ST3GAL2, CALCRL, CSRNP3, ZNF778, AQP4, GLDN, TRIM17, LZIC, LAMC2, SMARCD2, PYGL, PGAP3, SH3BP2, SBK1, DNHD1, ZNF740, DCUN1D4, PRCD, NKAIN1, ZCCHC24, STAC3, TSEN15, TTC36, WDR49, GNB4, SLC16A14, METTL5, CA9, CALM1, NIPSNAP3B, WWTR1, CDON, PACS1, SLC35E3, TMEM192, HNRNPA2B1, SLC66A1, RGS11, TGFBR1, GNPNAT1, TNS3, MDGA1, MEIS3, SPON2, SNX10, BNIPL, FGFRL1, QTRT1, ERLIN1, POLR2H, METTL25, CDC42SE2, DAPK2, LRRFIP2, MTA3, TRIM9, JOSD2, NME6, RPRD1B, LAMA4, CA12, TGFA, SPMIP1, ATP8B4, EIF2B1, THEM5, CD40, ESR1, SATB1, PDZD4, GCA, ZFP92, DNAJA1, ZNF433, RIMS4, HRH3, CSF1, GNA13, ALS2CL, MRPL46, TAF9B, EPDR1, STAT2, ELK3, CYP2R1, NONO, COPS7B, SUPT7L, IKBKB, CPM, ANKRD28, CFL1, DSTN, STK4, OMD, MAFG, RHOT2, NHSL2, DTWD1, ATXN7L3B, FBXL12, ACSL5, PLEKHJ1, ANGPTL2, SLCO1C1, DNASE1, ARHGAP22, KCP, GPR12, F2, NRROS, CAPS2, C4orf33, CARD19, TLCD5, FAM219B, BMPER, TEK, AVIL, RBM8A, MORN1, C8orf34, SPATA6L, SLC49A3, TAF13, NHLRC3, MKRN2OS, CREBL2, UBTD2, SS18L1, HEYL, THAP2, CENPT, FAM131A, PCSK9, STAG3, DDAH1, PKIB, CCDC159, S100PBP, YPEL4, TMEM18, LDB3, PELI2, GK5, CEP44, NAA20, LSM7, SPATA6, ARRDC2, LDLRAD3, PDE8A, CNDP1, RBM11, SLC30A7, GID8, KRCC1, RGMB, CFAP221, PODXL, CHRD, SFRP5, BBOX1, SRPX, SLC22A13, RAB22A, FAM107B, DDR2, KCTD18, RHBDD1, CHRNA2, CPNE5, ZNF708, ZNF559, MTMR11, SLC7A7, DZIP1L, CD46, CPVL, MYL9, RAB23, ENDOD1, IL34, CDCA7L, NAT9, KCNQ4, PCMT1, AMOTL1, ZNF846, IGF2BP2, MAGOHB, CRTAP, MXD3, EAF1, MELTF, SHOC1, ATP6V1C1, POLR3G, MALT1, MAPK1, KRABD4, GAK, GABARAPL1, PTK2B, RBPMS, CD47, RAB27A, RPL8, RASSF3, DAZAP2, CPLANE2, XKR8, ROGDI, LRRC20, ROBO2, SYN3, ZDHHC22, CD83, RPS21, PELI3, ATP6V1C2, CRACR2B, COMMD2, CACNB1, FAM168A, NEMP2, ESYT3, CP, TACC1, PRAM1, CXCL12, SRSF4, DNPH1, OGG1, PDE5A, PHF19, TREH, NLRC3, DEGS2, TPM2, P4HA2, PTPN18, GFOD1, RAD52, SLCO1A2, GID4, RBM22, RND2, ANKDD1A, CAND2, QRICH2, LRFN2, ANKS3, COPG2, ZFP36, UNC13A, MTHFD2L, P2RX4, BID, NSG2, RASSF4, MRPS25, KCND1, INCA1, MED29, PITPNB, MMGT1, TXNDC17, GPX7, GDF11, TBX18, MPHOSPH6, HACD4, VSNL1, FLNC, AP4S1, KIAA1755, FHIP1A, FEN1, ZNF573, SGTB, TUBB6, C1QBP, UBXN6, CCDC89, MCM6, EIF3H, GABARAP, DTWD2, CRIP2, CRIPT, REPS2, ITGA8, ITGA10, ABI2, MFSD2B, CCDC187, TMEM65, TMEM127, VGLL4, NUP43, CENPO, LRRC23, MAX, CD164, ADA2, SMPD3, TP53INP2, GNG4, NUDT21, VAMP4, SRPK3, LMOD1, CISD2, TNFSF9, LAMTOR3, FAM3A, ING1, MAP1LC3A, STS, SCRN1, GABRG3, FZR1, SYNE2, MAFF, ZIC3, TBC1D20, FAM174B, CHCHD7, GAS2, CCDC134, AGT, YWHAB, PAPOLA, DACT2, HSPB6, AKAIN1, JAM2, HDGF, UBE2K, NAT14, LMO4, GNL3, CFL2, PGLYRP1, RNF170, RRAD, UQCC1, MXD1, TCEANC2, CHRNA3, LRRC75A, DIPK2B, SH3BGRL2, ZFAND5, EDNRA, NRG4, TTC12, MSS51, OSMR, DSN1, GEMIN6, GALNT16, TNFRSF1B, GCK, HPS4, CBX1, RAPGEF5, EFNB2, BTG2, SGSH, PSMG3, BASP1, TIAM2, FREM1, GARIN6, BCAS4, MGST2, SLC26A3, SLX4IP, GOLM1, RASSF2, C16orf95, CCDC81, DMTN, GARIN5A, C9orf72, ADAM33, BSPRY, LARP6, CDV3, RUNX1T1, PIP5K1C, C1QB, IP6K3, COL4A1, PLEKHB2, MRO, RUNX2, FKBP7, ITM2C, WNT2B, SMAD4, EAF2, MTHFR, GLT1D1, SLC30A4, PRR5, IMMT, CTDSP2, CTDSPL, PLA2G15, CBFA2T3, FH, MCM4, SIAH3, C1S, MEGF8, MCM5, PHF7, KY, KNSTRN, REEP2, RORC, SYNPO2, LMBR1, MAPRE2, EIF4A2, SULT1C4, GDPD5, DUSP5, GFPT2, KCTD14, TAF8, EIF3L, PDE1A, VAMP3, SLC41A3, RBM41, A2ML1, KLF8, ANXA11, DDX11, SIAH1, ATF3, PCBD1, MNMIP1, SLC39A9, BANK1, JDP2, GEN1, BPGM, CNIH4, HSBP1, N4BP2L2, TUBGCP2, PALM, MOB3A, CELF2, CLDND1, RAB8B, UBTD1, DNAL4, LNP1, GFER, UCK2, PRDX6, KRAS, HPSE, NRSN2, SGPL1, PTP4A2, HPS1, MAGIX, NME5, MAZ, ADAMTS18, CYP17A1, TRAF1, FAM53B, KCNE4, C11orf96, MEAF6, NDUFB10, MCFD2, GDF10, RACK1, USP44, ICA1L, SLC25A29, RFNG, TMED5, CRB1, TAF11, PSAP, SCN3B, PACRGL, KLF3, OAF, NOL4L, CTH, FBLN2, PAIP2, MOB3C, SGSM2, TRAPPC6B, WDR82, EXOG, FUT1, LIPG, AK9, PAICS, PIGQ, LYSMD3, VIT, KCNH7, ZAP70, ELMOD2, STK32A, SCRG1, TBC1D16, PUS7L, KLHDC10, DRAP1, EEIG2, MGP, MID1, IMPG2, KBTBD12, SYNE4, ZNF397, GPSM1, TLE2, ING5, CRELD2, TAGLN, PRDM1, DENR, TYMP, SMIM13, SMC1B, CDC42, NIBAN1, BCO2, SLC26A2, RNF144B, RALB, S100A6, CCNG2, GASK1B, PYGO1, BTBD19, DGKG, RIN1, ITGA9, GNAS, TTC9, GPX4, RHOJ, TMEM116, SKAP2, FOXK1, IRAG1, ITGAV, SUSD5, CHST7, SPEF2

Column: media-5.xlsx-Vermis-ApesvAll_ApesUp
Genes (371): DUSP22, COL8A1, HMBOX1, ANGPTL4, NKD1, STK35, ZNF397, RABIF, PCSK9, C3orf49, MKRN2OS, HIPK4, CPNE8, NRIP3, SMC1B, PDZD7, NIBAN1, RPAIN, ADAMTS18, GPRIN2, CMTM1, STK32A, SH3BP2, ARHGEF28, ADAMTSL1, SCN3B, RBM11, FAM168A, ADA2, CENPO, C8orf34, TMEM65, ITPR3, S100PBP, ATP8B4, PACS2, SDCBP2, ATP5MC3, MYL9, POMC, NGEF, KLHL3, SPAG16, RASGEF1B, BCAS4, ZC3H8, HSD11B2, GASK1B, ITGA9, TAGAP, PSD, FXYD6, COLGALT2, SLC25A34, SLIT1, TMED8, QTRT1, CCDC110, IL17RD, CARD11, ICA1L, ZNRF2, TP73, SMTN, WDR93, PSMA6, SORT1, FLACC1, PHLDB2, MAP1LC3A, PLEKHG4B, N4BP3, SLCO1C1, WIPF3, CYP2R1, ST6GAL2, STAG3, PI4K2A, SAYSD1, CADM1, ZDHHC21, PPP6C, MNMIP1, XAF1, ABCB8, FUT7, CATSPERT, BMF, DHDDS, MID1, ANTXR1, PPP1R16B, ESYT3, ZNF154, EFCAB6, SOX15, KCP, EEPD1, GEMIN6, SFRP1, ASIC3, P2RX7, SORBS3, MDGA1, ISYNA1, C1S, NTN4, LPCAT2, MXD3, BEAN1, CCDC175, ARMC7, RRAGD, CNIH2, CERK, COBL, IRAK1BP1, BRICD5, PKD1L3, CTDSPL, CRTAP, SECISBP2, ZNF254, C8orf82, DNHD1, CCDC28B, SCRT2, LURAP1L, RPS6KA2, ZDHHC2, STK38, TGM2, PROSER3, USH2A, EPB41L5, SLC44A3, RCOR1, COL13A1, TGFA, SH3YL1, INCENP, WNT4, RASGRP1, LRATD2, DZIP1L, VSIG10L2, TTC9, CCDC148, MELTF, TSC1, AK9, CASP8, DGKA, CCNP, SLC66A1, LRRC23, FEN1, SLC26A2, FLNC, PRR35, AJAP1, MFSD2B, MYO5C, TMEM108, KATNAL2, KCNQ4, DNASE1, ADAM28, ZGRF1, SLC5A5, TMEM182, CCDC187, FBLN2, ANXA11, DNPH1, ZDHHC12, ZNF571, ARHGAP9, CTHRC1, LONRF2, KLHL35, CA5B, CCNJL, ROR1, PPIF, FZD5, S100A6, RAPGEF5, ZNF708, PLEKHB2, KRAS, TPM2, DEGS2, F5, SH3PXD2B, TGFBR3L, PDGFB, CAPS2, MASTL, RRAD, GEMIN8, RAB26, KCNIP3, CA9, HEBP2, SFMBT2, DNAJC5, SBSPON, GNAL, TRPV1, SLC26A8, CRACR2B, OLFML2A, DPYSL3, IKBKE, NEMP2, STAC, MYO15A, LDAF1, CAND2, RAB40B, RIN1, RAI14, ZDHHC23, PRDM1, HNMT, RASD1, HAVCR2, SLX4IP, TIMP2, EFNA5, NAGS, PHF24, C20orf204, NAA40, ERAP1, CLHC1, SMPD3, PKN3, MRO, SNRPC, MRPL54, ADAMTSL2, MTA3, METTL24, TMEM223, SSC5D, IFFO2, IFNLR1, CXCL12, PRRX1, TXNDC12, EXOSC1, ZIC3, HSBP1L1, FUT9, TTC7A, RAB35, C16orf95, ZNF541, MEX3A, FBXO45, ZBTB16, PRCD, COL6A6, CD160, DENND2C, NOD1, C16orf86, UBE2L6, TTC32, FGFRL1, RAB36, LOX, PALS1, SLC35E3, NES, NEK10, MCM5, BTBD19, MORN1, ZNF326, ZNF875, SEMA3G, POLE, SLC7A5, FOXK1, DPF3, TNFAIP2, DNAH10, RORC, SPON2, COL8A2, ATF7IP2, SDC1, CYTH1, IMPG2, ZFP92, MALT1, GAREM1, OTULINL, AGBL3, SPIDR, GRAMD1C, CDKL1, DNAH1, TFAP2E, NRSN2, TSPAN18, CD40, TMEM63A, CHRNA2, ANKMY1, RBPMS, EPS8L2, UBE2Z, SIM2, LMBR1, RHBDL3, RUNX1T1, PCDH12, TIAM2, ERAP2, CCR10, GPLD1, SPEF2, REPS2, EAF2, EPHA6, OPRK1, BCO2, MMD2, SLC13A5, SCUBE2, TMEM220, PROCR, ITGA8, NKAIN1, LRRC46, RANBP10, CHCHD7, GPR68, SERINC5, NINL, SLC49A3, KCNH7, GDF11, MXD4, ING5, FHIP1A, CCDC152, PRPS2, EVPL, WTIP, SYTL2, KCTD2, GPAT3, ZSCAN1, QRICH2, LITAF, GLIPR2, MGAT4C, DDR2, SLC24A1, GLS, ATF3, XRRA1, ADGRV1, PUS7L, ZNF470, SH3TC1

Column: media-5.xlsx-Vermis-ApesvAll_AllUp
Genes (151): RDH12, GRIN3A, CFAP68, ZNF16, PGBDF, CHD1L, TMEM131L, SCARF2, DYNLRB2, CA2, MYADML2, SSBP3, PROS1, NTNG1, PLAAT1, YEATS2, IGFBP2, SCNN1B, ERICH2, HERC5, LDAH, SEPTIN10, KLF13, CNKSR3, FBXO4, FGFR4, KCNS3, SNW1, MST1R, EXO5, TBC1D8B, CDC25A, SLC24A5, IRX3, SLC9A9, HMCN1, SYNPO, CENPM, PIR, PLBD1, ADPRM, TYMS, GINS1, LACTB2, PLEK, ACAD10, CTSS, SHANK3, THTPA, SERPINI1, RNASEH2A, TIGAR, NID1, DCHS1, DQX1, JAM3, ABHD3, ANGPTL6, LRRTM4, DISP1, NCOA5, ANKRD29, ACE, MYBPC1, C11orf87, VWDE, PLA2G7, BLM, DTNBP1, IGFBP6, FAM162A, PZP, NDST4, SEMA3F, DRC5, FANCM, SLCO2A1, MYBPH, GSTA4, PLEKHG3, HAUS7, HAS3, PJVK, CACNA1F, MAOB, BEX4, BRD2, ADRA2C, MTIF3, ZNF689, SIRT4, ANXA1, IGFLR1, DSG2, TEP1, HACL1, ACER2, SOWAHC, CYBA, ACOT6, ANKRD31, AHCTF1, CEP20, PENK, FRZB, PODN, GREB1L, GJA1, LRRC66, THBS2, FHOD3, CERS6, TAPBPL, NPPC, PTCHD4, CDH8, JAKMIP1, C1QTNF2, SLC7A9, KLHL33, PGCKA1, NETO2, CYP39A1, NIM1K, PDE6C, STAR, RERG, P4HA3, SNX32, TBC1D13, SMOC2, CYP2J2, RBM24, GTF2B, LSM10, PHOSPHO2, SLC43A1, EME1, SSTR3, C11orf71, REEP6, PPP6R1, PGM2, GMPR, LAMC3, FAM53A, NAA60, GPX3, VMO1, C5orf34, SORCS1

Column: media-7.xlsx-LLH_GlucoseMetabolism-NAME; media-7.xlsx-RLH_GlucoseMetabolism_Expr-NAME; media-7.xlsx-Flocculus_GlucoseMetabolism_Exp-NAME; media-7.xlsx-Vermis_GlucoseMetabolism_Expr-NAME
Genes (66): TCF7L2, ADCY10, EPM2AIP1, KAT2A, TIGAR, DGKQ, RORA, DYRK2, IGFBP4, OGT, INSR, ZNF692, SRC, PDK3, PDK1, PDK2, MIDN, NLN, PHKG2, C1QTNF1, CRY1, C1QTNF12, RORC, AKT1, KAT2B, LEPR, EP300, LCMT1, IRS2, SLC35B4, DDB1, ADIPOR1, AKT2, ZMPSTE24, RANBP2, SLC45A3, STK11, PGP, FOXK1, FOXO1, TP53, USP7, GNB3, ACTN3, IRS1, NCOA2, PPARA, IGF2, ACACB, FOXK2, PDK4, IGFBP3, PPARGC1A, PRKN, GCK, BCKDK, MTCL2, SORBS1, GPT, PPP1R3G, GPLD1, SIRT7, PPP4R3B, ACADM, NR3C1, SIRT6

Column: media-8.xlsx-LLH_Synaptic_Signaling_Expr-NAME; media-8.xlsx-RLH_Synaptic_Signaling_Expr-NAME; media-8.xlsx-Flocculus_Synaptic_Signaling_Ex-NAME; media-8.xlsx-Vermis_Synaptic_Signaling_Expr-NAME
Genes (466): PDLIM4, PCDH8, GLRA2, PLCL1, MAPK3, EPHA4, PLCB4, ZDHHC12, GLRB, COMT, RASGRF2, KCMF1, TMEM108, BACE1, STXBP3, PCDH17, ERC1, RGS10, PPT1, SLC24A2, MAPK9, RASGRF1, AKAP12, DGKE, USP8, ZDHHC2, OTOF, RTN4, KIF5B, EPHB1, TACR2, RAB3B, IL1RAPL1, GFAP, DLG3, GNAI2, CACNA1E, SHANK3, DGKZ, CADPS2, GABARAP, ADGRB1, CHRM5, NPTN, PRKN, DLG1, ERC2, ALS2, NCDN, UTRN, PHF24, CDK5, SLC38A1, CACNA2D2, SNAP47, SLC6A9, EEA1, SORCS2, MBP, PRKCB, SYNE1, IGSF11, ARRB2, DGKI, SLC17A7, VPS35, CDH11, MAPK8IP2, SLC7A11, SLITRK5, CA2, CHRDL1, KAT2A, STX1B, PAIP2, GRID1, CACNG4, SYT4, BLOC1S6, BAIAP2, LIN7A, VPS18, CHMP2B, NR4A1, AMPH, PTCHD1, GJD2, CHRNA10, MEF2C, INSYN1, APBA2, ITPKA, STXBP5, CHRNE, RARA, GAD2, BRSK1, SHANK1, CHRNA3, PLP1, DGKB, RIC3, SPG11, DVL1, GUCY1A1, LGI1, CLCN3, ZACN, SYT11, GRID2IP, PRRT2, FXR1, KIF1B, SEZ6, UNC13A, LRFN2, TRPV1, CX3CR1, FCHSD1, GRIN1, ADORA2B, SV2A, UBE3A, PRKCG, GRM8, FAM107A, FBXO45, YTHDF1, PTPRA, MAPK1, SLC12A4, GNB1, CHRNG, WNT7A, IL1RAP, RIMS3, CD38, CAMKV, DLGAP1, LGMN, HRH3, RIMS4, STX19, NQO1, ACHE, CBLN1, PRKAR2B, SLC24A1, FYN, SLC1A4, PLCB1, RAPGEF2, KCNQ3, RIMS1, ADNP, NTRK2, RAB8A, TMEM25, BCR, GRM1, AKAP7, GRM3, SLC7A10, SNX14, NCSTN, KIF5A, PPFIA3, SYNGAP1, CHRNB2, GRM5, BSN, CSPG5, CLSTN2, PLCG1, EPHB2, SYN3, DLGAP3, GABRA1, RNF19A, NPR2, RELA, RIMS2, PXK, STX3, STAU1, PIP5K1C, TNR, KCND2, SLC30A1, GABRG3, DYSF, STXBP2, SLC4A10, KPNA1, EIF2AK4, GUCY1B1, PSEN1, NALCN, NEFL, GRID2, GRM7, SYT7, KCNMB1, GRIA2, GAD1, RNF10, NPTX1, SLC1A6, INSYN2A, WNT5A, FCHSD2, JPH3, CLSTN1, DCC, CALB1, MCTP1, BDNF, LIN7C, PENK, CDC20, AKT1, STX4, LZTS1, PDE7B, GIT1, MTMR2, KCNJ10, ASIC1, STX2, MAP1A, GRIN2C, SLC6A5, RGS8, NTF3, CACNA1A, MECP2, SV2B, ABR, RELN, CA7, GJC1, RAB3GAP1, DNAJC5, PLAT, INA, PLK2, APBA3, PICK1, NEUROD2, APBA1, APP, DMD, CACNG8, SYAP1, NSG1, NGFR, PREPL, GABRD, MYCBPAP, NRXN1, DAGLA, RPS6KA2, CPEB3, CDH2, SLC12A6, CAMK2B, JPH4, CHRNA2, TPRG1L, NETO1, KCNB1, SHISA8, CELF4, ACE, JAK2, SLC12A2, SLC6A1, RIMBP2, SLC17A6, STXBP1, KCNK3, NLGN1, GLS, FRRS1L, GPR176, EXOC4, GABRA6, SYT1, ITGB1, NRXN3, PLPPR4, KCNN1, SLC6A6, EPHA7, GRK2, FARP1, CACNB1, ADARB1, P2RY1, BCHE, PRKCZ, RPS6KB1, NRXN2, GRIK3, SYT12, SDCBP, FMR1, HTR2B, NR3C1, DISC1, TSHZ3, KCNJ8, KIT, ARHGAP44, LRRC4, NRG3, HOMER1, SNCB, GRIN2A, PTPRD, PAFAH1B1, TOR1A, SHANK2, PCDHB5, DLG4, SYT5, CACNB4, ATAD1, GRIK1, FBXO2, GABRA2, KCTD13, CYP46A1, ZDHHC3, CACNG2, DRP2, NGDN, SQSTM1, NF1, PRKAR1B, DOC2A, GABRB2, UNC13C, CACNB3, RNF167, CDH8, CACNG3, ARF1, RPS6KA3, PTK2B, GRIA1, GRIK4, SIPA1L1, ASIC2, EFNB3, KCNIP2, GRIN2D, GIPC1, VPS54, SERPINE2, RIT2, CLN3, GRIK5, GRIA4, RPH3A, SHISA9, MPP2, MAP1B, SV2C, DAG1, KCNC4, SNAP23, INSYN2B, AKAP5, GABRA4, GHRL, ITPR3, SLC1A3, CUX2, GRIK2, SORCS3, GABRB3, MINK1, KRAS, ABAT, ITPR1, CACNA1G, ANAPC2, SLC38A2, OPRK1, SYT9, VDAC3, OPHN1, STAC3, NEURL1, SNCG, SLITRK3, EGFR, CACNA1B, SYN2, SLC8A3, P2RX7, STXBP5L, SYBU, GRIN2B, SLC1A1, GABRG2, UCN, SNCAIP, RASD2, NAPB, DBN1, SRF, USP14, GRIA3, ABCC8, USP46, HMGCR, P2RX4, ALDH5A1, SNCA, SHISA6, CTNNB1, IQSEC2, CNTN4, GRIN3A, GDNF, MYOF, ZMYND8, DTNBP1, PPP1R9A, GSK3B, TRIO, NTNG2, BTBD9, NLGN3, DLG2, CEP89, SLC1A2, CDKL5, FBXL20, SSH1, SLC12A5, SLC32A1, GPR158, SYN1, PPP3CA, CTBP2, ADCY8, STAU2, LIN7B, HTR2A, LRRK2, GABBR2, PPFIA2, ATP2A2, PRKCE, NTNG1, SNAP25, CNP, NOS1, LRP8, LRRTM2, LAMA2, FGF12, PRNP

Column: media-9.xlsx-LLH_Glioma_Expr-NAME; media-9.xlsx-RLH_Glioma_Expr-NAME; media-9.xlsx-Flocculus_Glioma_Expr-NAME; media-9.xlsx-Vermis_Glioma_Expr-NAME
Genes (66): NF2, TGFBR2, RELA, IDH2, MSH6, ARAF, PIK3CA, MAPK3, PDGFRB, PIK3R5, CDKN1B, AKT1, MAPK1, PRKCB, CDK4, SPRED1, ERBB2, PIK3CB, PRKCG, KRAS, PMS1, NF1, SETD2, IGF1R, NSD1, SEMA4A, RB1, CDKN2B, PDGFA, SHC1, MEN1, TGFA, PIK3CD, TP53, MLH1, BMPR1A, PDGFRA, PRKCA, CDK6, MLH3, PDGFB, RAF1, CAMK2B, MSH3, MSH2, GRB2, SHC3, FGFR1, APC, PLCG2, MTOR, EGFR, NBN, CALM1, SETBP1, CDKN2C, E2F3, CAMK2G, PIK3R1, BRCA2, AKT2, NRAS, SHC4, TSC1, PLCG1, MAP2K1
